Paper: PMC6595688
Gene lists read by software from the paper's tables and supplementary files (Rummagene). Names were converted to human gene symbols, whatever the organism studied; row order is not kept.

Column: 13578_2019_Article_317.nxml--Unnamed_1
Caption: Relationship between PKM**2**  PKM2 interacting protein & Interaction site & Biological Function & ReferencesProteinA-RafAKT1S1BCL2BCR-ABLβ-cateninCD44CARM1ERK1/2ETV6–NTRK3HERC-1HIF-1aHCV NS5BHPV-16 E7HSC70HSP70H3STAT3MLC2Bub3FLT3FGFR1JAK2JNK1GSK-3βP53p300PAK2PANK-4ParkinPCAFPHD3PKC ♁PIAS3PMLPIM2PTP1BPRMT4MGOct No. 4OpaO_GlcNAcylationSAICARSIRT-6SOCS-3TEM8TEPP-46TRIM35
Genes (25): HSPA1A ABL1 BCL2 JAK2 ANTXR1 MGAM PAK2 MAPK8 PIAS3 CD44 AKT1S1 TP53 STAT3 SOCS3 EGLN3 TRIM35 FLT3 PML EP300 FGFR1 CARM1 HSPA8 PTPN1 KAT2B PIM2
